Paper: PMC9260850
Gene lists read by software from the paper's tables and supplementary files (Rummagene). Names were converted to human gene symbols, whatever the organism studied; row order is not kept.

Column: jitc-2022-004698supp002.xlsx-nanoString_CTA_probe-Display_Name
Genes (1794): A2M ABCB1 ABCF1 ABL1 ACOT12 ACSF3 ACTA2 ACTB ACTR3B ACVR1B ACVR1C ACVR2A ACY1 ADA ADAM12 ADGRE1 ADGRE5 ADH4 ADH6 ADM ADORA2A AFDN AICDA AIRE AKAP1 AKR1C4 AKT1 AKT2 AKT3 ALCAM ALDOA ALDOC ALK ALKBH2 ALKBH3 AMBP AMER1 AMH ANGPT1 ANGPT2 ANGPTL4 ANKRD28 ANLN ANP32B ANXA1 APC APH1B API5 APLNR APOA1 APOA2 APOA4 APOB APOC2 APOC3 APOE APOL6 APOM APP AQP9 AR AREG ARG1 ARG2 ARID1A ARID1B ARID2 ARMH3 ARNT ARNT2 ASCL1 ASL ASNS ASPA ASPG ASPNAT ASXL1 ATF1 ATF2 ATF3 ATG10 ATG12 ATG16L1 ATG5 ATG7 ATM ATOX1 ATP11C ATP2A2 ATP5F1D ATP5ME ATR ATRX AURKA AURKB AXIN1 AXIN2 AXL B2M BAD BAG1 BAGE BAIAP3 BAMBI BAP1 BATF BATF3 BAX BBC3 BBS1 BCAT1 BCL10 BCL2 BCL2A1 BCL2L1 BCL6 BCL6B BCOR BDNF BID BIRC3 BIRC5 BIRC7 BLK BLM BLNK BLVRA BMI1 BMP2 BMP4 BMP5 BMP6 BMP7 BMP8A BMPR1B BNIP3 BNIP3L BRAF BRCA1 BRCA2 BRD2 BRD3 BRD4 BRD7 BRIP1 BST1 BST2 BTK BTLA C1QA C1QB C1QBP C1R C1S C2 C3 C3AR1 C4B C4BPA C5 C5AR1 C6 C7 C8A C8B C8G C9 CACNA1C CACNA1D CACNA1E CACNA1G CACNA1H CACNA2D1 CACNA2D2 CACNA2D3 CACNA2D4 CACNB2 CACNB3 CACNB4 CACNG1 CACNG4 CACNG6 CALML3 CALML5 CALML6 CAMK2B CAMP CAPN2 CARD11 CARD9 CASP1 CASP10 CASP12 CASP3 CASP7 CASP8 CASP9 CBL CBLC CCL1 CCL11 CCL13 CCL14 CCL15 CCL16 CCL17 CCL18 CCL19 CCL2 CCL20 CCL21 CCL22 CCL23 CCL24 CCL25 CCL26 CCL27 CCL28 CCL4 CCL5 CCL7 CCL8 CCNA1 CCNA2 CCNB1 CCNB3 CCND1 CCND2 CCND3 CCNE1 CCNE2 CCNO CCR1 CCR2 CCR3 CCR4 CCR5 CCR6 CCR7 CCR9 CCRL2 CD14 CD160 CD163 CD164 CD180 CD19 CD1A CD1B CD1C CD1D CD1E CD2 CD200 CD207 CD209 CD22 CD24 CD244 CD247 CD27 CD274 CD276 CD28 CD300A CD33 CD34 CD36 CD37 CD38 CD3D CD3E CD3G CD4 CD40 CD40LG CD44 CD46 CD47 CD48 CD5 CD53 CD55 CD58 CD59 CD6 CD63 CD68 CD69 CD7 CD70 CD74 CD79A CD79B CD80 CD81 CD83 CD84 CD86 CD8A CD8B CD9 CD96 CD99 CDC14A CDC14B CDC20 CDC25A CDC25B CDC25C CDC6 CDC7 CDH1 CDH11 CDH2 CDH3 CDH5 CDK1 CDK2 CDK4 CDK6 CDKN1A CDKN1B CDKN1C CDKN2A CDKN2B CDKN2C CDKN2D CEACAM1 CEACAM3 CEACAM6 CEACAM8 CEBPA CEBPB CEBPE CENPF CEP55 CES3 CFB CFD CFI CFP CGAS CHAD CHEK1 CHEK2 CHIT1 CHUK CIC CKLF CLCF1 CLEC14A CLEC4A CLEC4C CLEC4E CLEC5A CLEC6A CLEC7A CLU CMA1 CMKLR1 CMTM4 CMTM6 CNOT2 CNTFR COL11A1 COL11A2 COL17A1 COL1A1 COL1A2 COL24A1 COL27A1 COL2A1 COL3A1 COL4A3 COL4A4 COL4A5 COL4A6 COL5A1 COL5A2 COL6A3 COL6A6 COLEC12 COMP COX4I1 COX5B COX6A1 COX6B1 COXFA4L2 CPA3 CPSF7 CR1 CR2 CRABP2 CREB1 CREB3L1 CREB3L3 CREB3L4 CREB5 CREBBP CRLF2 CRP CSF1 CSF1R CSF2 CSF2RB CSF3 CSF3R CST2 CT45A1 CTAG1B CTAGE1 CTCFL CTLA4 CTNNB1 CTSG CTSH CTSL CTSS CTSW CUL1 CX3CL1 CX3CR1 CXADR CXCL1 CXCL10 CXCL11 CXCL12 CXCL13 CXCL14 CXCL16 CXCL2 CXCL3 CXCL5 CXCL6 CXCL8 CXCL9 CXCR1 CXCR2 CXCR3 CXCR4 CXCR5 CXCR6 CXXC4 CXXC5 CYBB CYFIP2 CYLD CYP19A1 CYP8B1 DAB2 DACH2 DAXX DDB2 DDIT3 DDIT4 DDX43 DEFB1 DEFB134 DEPTOR DGLUCY DIPK2B DKK1 DKK2 DKK4 DLL1 DLL3 DLL4 DMBT1 DNAJC14 DNMT1 DNMT3A DOCK9 DPP4 DSC3 DSP DST DTX1 DTX3 DTX3L DTX4 DUOX1 DUSP1 DUSP10 DUSP2 DUSP4 DUSP5 DUSP6 DUSP8 E2F1 E2F3 E2F4 E2F5 EBI3 ECSIT EDN1 EFNA1 EFNA2 EFNA3 EFNA5 EGF EGFR EGR1 EGR2 EHHADH EIF2AK2 EIF2B4 EIF4EBP1 EIF5AL1 ELANE ELK1 ELMO1 ELOB ENDOG ENG ENO1 ENTPD1 EOMES EP300 EPCAM EPHA2 EPM2AIP1 EPO EPOR ERBB2 ERCC2 ERCC3 ERCC6 ERG ERO1A ESR1 ESR2 ETS1 ETS2 ETV1 ETV4 ETV7 EWSR1 EXO1 EYA1 EZH2 F12 F13A1 F2RL1 FAAP24 FADD FAM124B FANCA FANCB FANCC FANCE FANCF FANCG FANCL FAP FAS FASLG FBP1 FBXW7 FCAR FCER1A FCER1G FCER2 FCGR1A FCGRT FCN1 FCRL2 FEN1 FEZ1 FGF1 FGF10 FGF11 FGF12 FGF13 FGF14 FGF16 FGF17 FGF18 FGF19 FGF2 FGF20 FGF21 FGF22 FGF23 FGF3 FGF4 FGF5 FGF6 FGF7 FGF8 FGF9 FGFR1 FGFR2 FGFR3 FGFR4 FH FLG FLNA FLNB FLNC FLT1 FLT3 FLT3LG FN1 FOLH1 FOS FOSL1 FOXA1 FOXA2 FOXC1 FOXJ1 FOXL2 FOXM1 FOXO4 FOXP3 FPR1 FPR2 FPR3 FST FSTL3 FUBP1 FUT4 FUT5 FUT7 FUT8 FYN FZD1 FZD10 FZD2 FZD3 FZD4 FZD5 FZD6 FZD7 FZD8 FZD9 G6PD GABPA GADD45A GADD45B GADD45G GADL1 GAGE1 GAS1 GATA1 GATA2 GATA3 GBP1 GBP2 GBP4 GDF15 GDF6 GHR GIMAP4 GIMAP6 GLI1 GLI3 GLS GLUD1 GLUL GMIP GNA11 GNAQ GNAS GNG12 GNG4 GNG7 GNGT1 GNLY GOT1 GOT2 GPC4 GPI GPR160 GPSM3 GPT GPX1 GPX4 GRB2 GRB7 GRIA3 GRIN1 GRIN2A GRIN2B GSK3B GTF2H3 GTF3C1 GUSB GZMA GZMB GZMH GZMK GZMM H2AX H3-3A H3-5 H3C10 H3C2 H3C8 HACD2 HAMP HAVCR2 HCK HDAC1 HDAC10 HDAC11 HDAC2 HDAC3 HDAC4 HDAC5 HDAC6 HDC HELLS HERC6 HES1 HES5 HEY1 HGF HHEX HHIP HIF1A HK1 HK2 HLA-A HLA-B HLA-C HLA-DMA HLA-DMB HLA-DOA HLA-DOB HLA-DPA1 HLA-DPB1 HLA-DQA1 HLA-DQA2 HLA-DQB1 HLA-DRA HLA-DRB3 HLA-DRB4 HLA-DRB5 HLA-E HLA-F HLA-G HMGA1 HMGA2 HMGB1 HMGN5 HNF1A HOXA10 HOXA11 HOXA9 HPGD HPRT1 HRAS HSD11B1 HSD17B8 HSP90B1 HSPA1A HSPA2 HSPA6 HSPB1 IBSP ICAM1 ICAM2 ICAM3 ICAM4 ICAM5 ICOS ICOSLG ID1 ID2 ID4 IDH1 IDH2 IDO1 IER3 IFI16 IFI27 IFI35 IFI6 IFIH1 IFIT1 IFIT2 IFIT3 IFITM1 IFITM2 IFNA1 IFNA2 IFNA8 IFNAR1 IFNAR2 IFNB1 IFNG IFNGR1 IFNGR2 IFNL1 IFNL2 IFT70A IGF1 IGF1R IGF2R IGFBP3 IGLL1 IHH IKBKB IKBKE IKBKG IL10 IL10RA IL11 IL11RA IL12A IL12B IL12RB1 IL12RB2 IL13 IL13RA1 IL13RA2 IL15 IL15RA IL16 IL17A IL17B IL17F IL17RA IL17RB IL18 IL18R1 IL18RAP IL19 IL1A IL1B IL1R1 IL1R2 IL1RAP IL1RAPL2 IL1RN IL2 IL20RA IL20RB IL21 IL21R IL22 IL22RA1 IL22RA2 IL23A IL23R IL24 IL25 IL26 IL27 IL2RA IL2RB IL2RG IL3 IL32 IL33 IL33R IL34 IL36R IL3RA IL4 IL4R IL5 IL5RA IL6 IL6R IL6ST IL7 IL7R IL9 ILF3 INHBA INHBB INPP5D IRAK1 IRAK2 IRAK3 IRAK4 IRF1 IRF2 IRF3 IRF4 IRF5 IRF7 IRF8 IRF9 IRGM IRS1 ISG15 ISG20 ITCH ITGA1 ITGA2 ITGA2B ITGA3 ITGA4 ITGA5 ITGA6 ITGA7 ITGA8 ITGA9 ITGAE ITGAL ITGAM ITGAV ITGAX ITGB1 ITGB2 ITGB3 ITGB4 ITGB6 ITGB7 ITGB8 ITK ITPK1 JADE1 JAG1 JAG2 JAK1 JAK2 JAK3 JAM3 JAML JUN JUNB JUP KAT2B KBTBD8 KDM5C KDM6A KDR KEAP1 KIF2C KIR3DL3 KIT KITLG KLF4 KLRB1 KLRC1 KLRD1 KLRF1 KLRG1 KLRK1 KMT2C KMT2D KRAS KRT1 KRT10 KRT14 KRT17 KRT18 KRT19 KRT5 KRT7 KYAT1 L1CAM LAG3 LAIR1 LAIR2 LAMA1 LAMA3 LAMA5 LAMB3 LAMB4 LAMC2 LAMC3 LAMP1 LAMP2 LAMP3 LAT LBP LCK LCN2 LCOR LCP1 LDHA LDHB LEF1 LEFTY1 LEFTY2 LEP LEPR LFNG LGALS3 LGALS9 LGR5 LIF LIFR LIG4 LILRA1 LILRA3 LILRA4 LILRA5 LILRB1 LILRB2 LILRB3 LILRB4 LOXL2 LRP1 LRP2 LRP5 LRP6 LRRC32 LRRN3 LTA LTB LTBP1 LTBR LTF LTK LY6E LY86 LY9 LY96 LYN LYZ MAD2L2 MAF MAGEA1 MAGEA12 MAGEA4 MAGEB2 MAGEC1 MAGEC2 MAML2 MAP2K1 MAP2K2 MAP2K4 MAP2K6 MAP3K1 MAP3K12 MAP3K13 MAP3K14 MAP3K20 MAP3K5 MAP3K7 MAP3K8 MAP4K2 MAPK1 MAPK10 MAPK11 MAPK12 MAPK14 MAPK3 MAPK8 MAPK8IP1 MAPK8IP2 MAPK9 MAPKAPK2 MAPT MARCO MASP1 MASP2 MAVS MBL2 MBNL1 MBNL3 MCAM MCAT MCL1 MCM2 MCM4 MCM5 MCM7 MDC1 MDM2 MDM4 ME2 MECOM MED12 MEF2C MEFV MELK MEN1 MERTK MET MFGE8 MFNG MGMT MIA MIB1 MICA MICB MIF MKI67 MLANA MLF1 MLH1 MLLT3 MLPH MME MMP1 MMP11 MMP3 MMP7 MMP9 MMRN2 MNAT1 MNX1 MPL MPO MPPED1 MR1 MRC1 MRE11 MRM2 MRPL19 MS4A1 MS4A2 MS4A4A MS4A6A MSH2 MSH6 MSR1 MSRB2 MST1R MTF1 MTF2 MTOR MUC1 MUC4 MUTYH MX1 MXI1 MYB MYBL2 MYC MYCN MYCT1 MYD88 NAALAD2 NANOG NASP NAT1 NBN NCAM1 NCF4 NCOR1 NCOR2 NCR1 NDC1 NDC80 NDUFA1 NDUFA11 NDUFA12 NDUFA13 NDUFA2 NDUFA3 NDUFA6 NDUFA7 NDUFB1 NDUFB10 NDUFB11 NDUFB4 NDUFB7 NDUFB8 NDUFS7 NDUFS8 NECTIN1 NECTIN2 NEFL NEIL1 NF1 NF2 NFAM1 NFATC1 NFATC2 NFATC3 NFATC4 NFE2L2 NFIL3 NFKB1 NFKB2 NFKBIA NFKBIE NFKBIZ NGF NGFR NID2 NKD1 NKG7 NKX2-1 NKX3-1 NLRC5 NLRP3 NOD1 NOD2 NODAL NOG NOS1 NOS2 NOS3 NOTCH1 NOTCH2 NOTCH3 NOX1 NPM1 NPM2 NR3C1 NR4A1 NR4A3 NRAS NRDE2 NRP1 NSD1 NSD2 NSD3 NT5E NTF3 NTHL1 NTRK1 NTRK2 NUF2 NUMBL NUP107 NUPR1 OAS1 OAS2 OAS3 OASL OAT OAZ1 OLFML2B OLR1 OPN3 ORC6 OSM OTC OTOA P2RY13 P4HA1 P4HA2 PAK3 PAK5 PALMD PARP12 PARP4 PARP9 PASD1 PAX3 PAX5 PAX8 PBK PBRM1 PBX1 PBX3 PC PCK1 PCK2 PCNA PDCD1 PDCD1LG2 PDGFA PDGFB PDGFC PDGFD PDGFRA PDGFRB PDK1 PDPN PDZK1IP1 PEBP1 PECAM1 PF4 PFKFB3 PFKM PGF PGM2 PGPEP1 PGR PHF6 PHGDH PIAS4 PIK3CA PIK3CB PIK3CD PIK3CG PIK3R1 PIK3R2 PIK3R3 PIK3R5 PIM1 PIN1 PITX2 PKM PKMYT1 PKP3 PLA1A PLA2G10 PLA2G1B PLA2G2A PLA2G3 PLA2G4A PLA2G4C PLA2G4E PLA2G4F PLA2G5 PLA2G6 PLAT PLAU PLAUR PLCB1 PLCB4 PLCE1 PLCG2 PLD1 PLK1 PLOD2 PMAIP1 PMCH PMEL PML PMS2 PNMA1 PNOC POLB POLD1 POLD4 POLE2 POLR1B POLR1G POLR2A POLR2D POLR2H POLR2J POU2AF1 POU2F2 POU5F1 PPARG PPARGC1A PPARGC1B PPBP PPL PPP2CB PPP2R1A PPP2R2B PPP2R2C PPP2R3A PPP3CA PPP3CB PPP3CC PPP3R1 PPP3R2 PRAME PRC1 PRDM1 PRDX5 PRF1 PRG2 PRKAA2 PRKACA PRKACB PRKACG PRKAR1B PRKAR2A PRKAR2B PRKCA PRKCB PRKCD PRKCE PRKCG PRKDC PRKX PRL PRLR PRM1 PRMT8 PROM1 PRR5 PRUNE1 PSAT1 PSEN1 PSEN2 PSMB10 PSMB2 PSMB5 PSMB7 PSMB8 PSMB9 PSMC4 PSMD7 PSPH PTCD2 PTCH1 PTCRA PTEN PTGDR2 PTGER4 PTGS2 PTPN11 PTPN5 PTPRC PTPRR PTTG1 PTTG2 PUM1 PURA PVR PVRIG PYCARD PYCR1 PYCR2 PYCR3 RAB7A RAC1 RAC2 RAC3 RAD21 RAD50 RAD51 RAD51C RAD52 RAF1 RAG1 RANBP2 RASA4 RASAL1 RASGRF1 RASGRF2 RASGRP1 RASGRP2 RB1 RBL2 RBP4 RBX1 REL RELA RELB RELN REN REPS1 RET RFC3 RFC4 RGMB RHOA RHOB RICTOR RIGI RIMKLA RIMKLB RIN1 RIPK1 RIPK2 RIPK3 RNF43 RNLS ROBO4 ROCK1 ROPN1 ROR2 RORA RORC RPA3 RPL23 RPL7A RPLP0 RPS27A RPS6 RPS6KA5 RPS6KA6 RPS6KB1 RPTOR RRAD RRAS2 RRM2 RSAD2 RUNX1 RUNX1T1 RUNX3 RXRG RYBP S100A12 S100A7 S100A8 S100A9 S100B SAA1 SAMD9 SAMSN1 SBNO2 SDHA SELE SELENOK SELL SELP SELPLG SEMG1 SERINC1 SERINC2 SERINC3 SERINC5 SERPINA1 SERPINB2 SERPINB5 SERPING1 SERPINH1 SETBP1 SETD2 SF3A1 SF3B1 SFN SFRP1 SFRP2 SFRP4 SFXN1 SGK1 SGK2 SH2B2 SH2D1A SH2D1B SHC1 SHC2 SHC3 SHC4 SIGIRR SIGLEC1 SIGLEC5 SIGLEC8 SIN3A SIRPA SIRPB2 SIRT4 SIX1 SKP1 SKP2 SLAMF1 SLAMF6 SLAMF7 SLC11A1 SLC16A1 SLC16A2 SLC1A5 SLC25A1 SLC2A1 SLC39A6 SLC7A5 SMAD2 SMAD3 SMAD4 SMAD5 SMAD9 SMAP1 SMARCA4 SMARCB1 SMC1A SMC1B SMC3 SMO SMPD3 SNAI1 SNAI2 SNCA SOCS1 SOCS2 SOCS3 SOD1 SOD2 SOS1 SOS2 SOST SOX10 SOX11 SOX17 SOX2 SOX9 SP1 SPA17 SPACA3 SPANXB1 SPIB SPINK1 SPINK5 SPN SPO11 SPOP SPP1 SPRED1 SPRY1 SPRY2 SPRY4 SRD5A2 SREBF1 SRP54 SRR SRSF2 SSX1 SSX4 ST6GAL1 STAG2 STAT1 STAT2 STAT3 STAT4 STAT5B STAT6 STC1 STING1 STK11 STK11IP STMN1 SUV39H2 SYCP1 SYK SYT17 TAB1 TACSTD2 TAF3 TAL1 TANK TAP1 TAP2 TAPBP TAPBPL TBC1D10B TBK1 TBL1XR1 TBP TBX21 TBXAS1 TCF3 TCF7 TCF7L1 TCL1A TCL1B TDO2 TECR TERT TET2 TFDP1 TFE3 TFEB TFRC TGFB1 TGFB2 TGFB3 TGFBR1 TGFBR2 THBD THBS1 THBS4 THEM4 THY1 TIAM1 TICAM1 TICAM2 TIE1 TIGIT TIRAP TLK2 TLR1 TLR10 TLR2 TLR3 TLR4 TLR5 TLR6 TLR7 TLR8 TLR9 TLX1 TMEFF2 TMEM140 TMEM163 TMEM45B TMPRSS2 TMUB2 TNC TNF TNFAIP3 TNFAIP6 TNFRSF10A TNFRSF10B TNFRSF10C TNFRSF10D TNFRSF11A TNFRSF11B TNFRSF12A TNFRSF13B TNFRSF13C TNFRSF14 TNFRSF17 TNFRSF18 TNFRSF1A TNFRSF1B TNFRSF25 TNFRSF4 TNFRSF8 TNFRSF9 TNFSF10 TNFSF11 TNFSF12 TNFSF13 TNFSF13B TNFSF14 TNFSF15 TNFSF18 TNFSF4 TNFSF8 TNFSF9 TNKS TNN TNR TOLLIP TOP2A TOX TP53 TP73 TPI1 TPM1 TPM4 TPO TPR TPTE TRAF1 TRAF2 TRAF3 TRAF6 TRAF7 TRAT1 TREM1 TREM2 TRIM21 TSC1 TSHR TSLP TSPAN7 TTK TTPA TTR TUBB TWF1 TWIST1 TWIST2 TXK TXN2 TXNIP TYK2 TYMP TYMS U2AF1 UBA7 UBB UBC UBE2C UBE2T ULBP2 UQCR10 UQCR11 UQCRQ USP9Y UTY VCAM1 VCAN VEGFA VEGFB VEGFC VEGFD VHL VSIR VTCN1 WDR76 WEE1 WIF1 WIPF1 WNT10A WNT10B WNT11 WNT16 WNT2 WNT2B WNT3 WNT3A WNT4 WNT5A WNT5B WNT6 WNT7A WNT7B WRN WT1 XCR1 XPA XRCC4 YTHDF2 ZAP70 ZBTB16 ZBTB20 ZBTB32 ZC3H12A ZEB1 ZEB2 ZIC2 ZNF205

Column: jitc-2022-004698supp002.xlsx-nanoString_CTA_probe-Formal_Gene_Name
Genes (1777): A2M ABCB1 ABCF1 ABL1 ACOT12 ACSF3 ACTA2 ACTB ACTR3B ACVR1B ACVR1C ACVR2A ADA ADAM12 ADGRE1 ADGRE5 ADH4 ADH6 ADM ADORA2A AFDN AICDA AIRE AKAP1 AKR1C4 AKT1 AKT2 AKT3 ALCAM ALDOC ALK ALKBH2 ALKBH3 AMBP AMER1 AMH ANGPT1 ANGPT2 ANGPTL4 ANKRD28 ANLN ANP32B ANXA1 APC APH1B API5 APLNR APOA1 APOA2 APOA4 APOB APOC3 APOE APOL6 APOM APP AQP9 AR AREG ARG1 ARG2 ARID1A ARID1B ARID2 ARMH3 ARNT ARNT2 ASCL1 ASL ASPA ASPG ASPNAT ASXL1 ATF1 ATF2 ATF3 ATG10 ATG12 ATG16L1 ATG5 ATG7 ATM ATOX1 ATP11C ATP2A2 ATP5F1D ATP5ME ATR ATRX AURKA AURKB AXIN1 AXIN2 AXL B2M BAD BAG1 BAGE BAIAP3 BAMBI BAP1 BATF BATF3 BAX BBC3 BBS1 BCAT1 BCL10 BCL2 BCL2A1 BCL2L1 BCL6 BCL6B BCOR BDNF BID BIRC3 BIRC5 BIRC7 BLK BLM BLNK BLVRA BMI1 BMP2 BMP4 BMP5 BMP6 BMP7 BMP8A BMPR1B BNIP3 BNIP3L BRAF BRCA1 BRCA2 BRD2 BRD3 BRD4 BRD7 BRIP1 BST1 BST2 BTK BTLA C1QA C1QB C1QBP C1R C1S C2 C3 C3AR1 C4BPA C5 C5AR1 C6 C7 C8A C8B C8G C9 CACNA1C CACNA1D CACNA1E CACNA1G CACNA1H CACNA2D1 CACNA2D2 CACNA2D3 CACNA2D4 CACNB2 CACNB3 CACNB4 CACNG1 CACNG4 CACNG6 CALML3 CALML5 CALML6 CAMK2B CAMP CAPN2 CARD11 CARD9 CASP1 CASP10 CASP12 CASP3 CASP7 CASP8 CASP9 CBL CBLC CCL1 CCL11 CCL13 CCL14 CCL15 CCL16 CCL17 CCL18 CCL19 CCL2 CCL20 CCL21 CCL22 CCL23 CCL24 CCL25 CCL26 CCL27 CCL28 CCL4 CCL5 CCL7 CCL8 CCNA1 CCNA2 CCNB1 CCNB3 CCND1 CCND2 CCND3 CCNE1 CCNE2 CCNO CCR1 CCR2 CCR3 CCR4 CCR5 CCR6 CCR7 CCR9 CCRL2 CD14 CD160 CD163 CD164 CD180 CD19 CD1A CD1B CD1C CD1D CD1E CD2 CD200 CD207 CD209 CD22 CD24 CD244 CD247 CD27 CD274 CD276 CD28 CD300A CD33 CD34 CD36 CD37 CD38 CD3D CD3E CD3G CD4 CD40 CD40LG CD44 CD46 CD47 CD48 CD5 CD53 CD55 CD58 CD59 CD6 CD63 CD68 CD69 CD7 CD70 CD74 CD79A CD79B CD80 CD81 CD83 CD84 CD86 CD8A CD8B CD9 CD96 CD99 CDC14A CDC14B CDC20 CDC25A CDC25B CDC25C CDC6 CDC7 CDH1 CDH11 CDH2 CDH3 CDH5 CDK1 CDK2 CDK4 CDK6 CDKN1A CDKN1B CDKN1C CDKN2A CDKN2B CDKN2C CDKN2D CEACAM1 CEACAM3 CEACAM6 CEACAM8 CEBPA CEBPB CEBPE CENPF CEP55 CES3 CFB CFD CFI CFP CGAS CHAD CHEK1 CHEK2 CHIT1 CHUK CIC CKLF CLCF1 CLEC14A CLEC4A CLEC4C CLEC4E CLEC5A CLEC6A CLEC7A CLU CMA1 CMKLR1 CMTM4 CMTM6 CNOT2 CNTFR COL11A1 COL11A2 COL17A1 COL1A1 COL1A2 COL24A1 COL27A1 COL2A1 COL3A1 COL4A3 COL4A4 COL4A5 COL4A6 COL5A1 COL5A2 COL6A3 COL6A6 COLEC12 COMP COX4I1 COX5B COX6A1 COX6B1 COXFA4L2 CPA3 CPSF7 CR1 CR2 CRABP2 CREB1 CREB3L1 CREB3L3 CREB3L4 CREB5 CREBBP CRLF2 CRP CSF1 CSF1R CSF2 CSF2RB CSF3 CSF3R CST2 CT45A1 CTAGE1 CTCFL CTLA4 CTNNB1 CTSG CTSH CTSL CTSS CTSW CUL1 CX3CL1 CX3CR1 CXADR CXCL1 CXCL10 CXCL11 CXCL12 CXCL13 CXCL14 CXCL16 CXCL2 CXCL3 CXCL5 CXCL6 CXCL8 CXCL9 CXCR1 CXCR2 CXCR3 CXCR4 CXCR5 CXCR6 CXXC4 CXXC5 CYBB CYFIP2 CYLD CYP19A1 CYP8B1 DAB2 DACH2 DAXX DDB2 DDIT3 DDIT4 DDX43 DEFB1 DEFB134 DEPTOR DGLUCY DIPK2B DKK1 DKK2 DKK4 DLL1 DLL3 DLL4 DMBT1 DNAJC14 DNMT1 DNMT3A DOCK9 DPP4 DSC3 DSP DST DTX1 DTX3 DTX3L DTX4 DUOX1 DUSP1 DUSP10 DUSP2 DUSP4 DUSP5 DUSP6 DUSP8 E2F1 E2F3 E2F4 E2F5 EBI3 ECSIT EDN1 EFNA1 EFNA2 EFNA3 EFNA5 EGF EGFR EGR1 EGR2 EHHADH EIF2AK2 EIF2B4 EIF4EBP1 EIF5AL1 ELANE ELK1 ELMO1 ELOB ENDOG ENG ENO1 ENTPD1 EOMES EP300 EPCAM EPHA2 EPM2AIP1 EPO EPOR ERBB2 ERCC2 ERCC3 ERCC6 ERG ERO1A ESR1 ESR2 ETS1 ETS2 ETV1 ETV4 ETV7 EWSR1 EXO1 EYA1 EZH2 F12 F13A1 F2RL1 FAAP24 FADD FAM124B FANCA FANCB FANCC FANCE FANCF FANCG FANCL FAP FAS FASLG FBP1 FBXW7 FCAR FCER1A FCER1G FCER2 FCGRT FCN1 FCRL2 FEN1 FEZ1 FGF1 FGF10 FGF11 FGF12 FGF13 FGF14 FGF16 FGF17 FGF18 FGF19 FGF2 FGF20 FGF21 FGF22 FGF23 FGF3 FGF4 FGF5 FGF6 FGF7 FGF8 FGF9 FGFR1 FGFR2 FGFR3 FGFR4 FH FLG FLNA FLNB FLNC FLT1 FLT3 FLT3LG FN1 FOLH1 FOS FOSL1 FOXA1 FOXA2 FOXC1 FOXJ1 FOXL2 FOXM1 FOXO4 FOXP3 FPR1 FPR2 FPR3 FST FSTL3 FUBP1 FUT4 FUT5 FUT7 FUT8 FYN FZD1 FZD10 FZD2 FZD3 FZD4 FZD5 FZD6 FZD7 FZD8 FZD9 G6PD GABPA GADD45A GADD45B GADD45G GADL1 GAGE1 GAS1 GATA1 GATA2 GATA3 GBP1 GBP2 GBP4 GDF15 GDF6 GHR GIMAP4 GIMAP6 GLI1 GLI3 GLS GLUD1 GLUL GMIP GNA11 GNAQ GNAS GNG12 GNG4 GNG7 GNGT1 GNLY GOT1 GOT2 GPC4 GPI GPR160 GPSM3 GPT GPX1 GPX4 GRB2 GRB7 GRIA3 GRIN1 GRIN2A GRIN2B GSK3B GTF2H3 GTF3C1 GUSB GZMA GZMB GZMH GZMK GZMM H2AX H3-5 H3C10 H3C2 H3C8 HACD2 HAMP HAVCR2 HCK HDAC1 HDAC10 HDAC11 HDAC2 HDAC3 HDAC4 HDAC5 HDAC6 HDC HELLS HERC6 HES1 HES5 HEY1 HGF HHEX HHIP HIF1A HK1 HK2 HLA-A HLA-B HLA-C HLA-DMA HLA-DMB HLA-DOA HLA-DOB HLA-DPA1 HLA-DPB1 HLA-DQA1 HLA-DQA2 HLA-DQB1 HLA-DRA HLA-DRB1 HLA-DRB3 HLA-DRB4 HLA-DRB5 HLA-E HLA-F HLA-G HMGA1 HMGA2 HMGB1 HMGN5 HNF1A HOXA10 HOXA11 HOXA9 HPGD HPRT1 HRAS HSD11B1 HSD17B8 HSP90B1 HSPA1A HSPA2 HSPB1 IBSP ICAM1 ICAM2 ICAM3 ICAM4 ICAM5 ICOS ID1 ID2 ID4 IDH1 IDH2 IDO1 IER3 IFI16 IFI27 IFI35 IFI6 IFIH1 IFIT1 IFIT2 IFIT3 IFITM1 IFITM2 IFNA1 IFNA2 IFNA7 IFNA8 IFNAR1 IFNAR2 IFNB1 IFNG IFNGR1 IFNGR2 IFNL1 IFT70A IGF1 IGF1R IGF2R IGFBP3 IGLL1 IHH IKBKB IKBKE IKBKG IL10 IL10RA IL11 IL11RA IL12A IL12B IL12RB1 IL12RB2 IL13 IL13RA1 IL13RA2 IL15 IL15RA IL16 IL17A IL17B IL17F IL17RA IL17RB IL18 IL18R1 IL18RAP IL19 IL1A IL1B IL1R1 IL1R2 IL1RAP IL1RAPL2 IL1RN IL2 IL20RA IL20RB IL21 IL21R IL22 IL22RA1 IL22RA2 IL23A IL23R IL24 IL25 IL26 IL27 IL2RA IL2RB IL2RG IL3 IL32 IL33 IL33R IL34 IL36R IL3RA IL4 IL4R IL5 IL5RA IL6 IL6R IL6ST IL7 IL7R IL9 ILF3 INHBA INHBB INPP5D IRAK1 IRAK2 IRAK3 IRAK4 IRF1 IRF2 IRF3 IRF4 IRF5 IRF7 IRF8 IRF9 IRGM IRS1 ISG15 ISG20 ITCH ITGA1 ITGA2 ITGA2B ITGA3 ITGA4 ITGA5 ITGA6 ITGA7 ITGA8 ITGA9 ITGAE ITGAL ITGAM ITGAV ITGAX ITGB1 ITGB2 ITGB3 ITGB4 ITGB6 ITGB7 ITGB8 ITK ITPK1 JADE1 JAG1 JAG2 JAK1 JAK2 JAK3 JAM3 JAML JUN JUNB JUP KAT2B KBTBD8 KDM5C KDM6A KDR KEAP1 KIF2C KIR3DL2 KIR3DL3 KIT KITLG KLF4 KLRB1 KLRC1 KLRD1 KLRF1 KLRG1 KLRK1 KMT2C KMT2D KRAS KRT1 KRT10 KRT14 KRT18 KRT19 KRT5 KRT7 KYAT1 L1CAM LAG3 LAIR1 LAIR2 LAMA1 LAMA3 LAMA5 LAMB3 LAMB4 LAMC2 LAMC3 LAMP1 LAMP2 LAMP3 LAT LBP LCK LCN2 LCOR LCP1 LDHA LDHB LEF1 LEFTY1 LEFTY2 LEP LEPR LFNG LGALS3 LGR5 LIF LIFR LIG4 LILRA1 LILRA3 LILRA4 LILRA5 LILRB1 LILRB2 LILRB3 LILRB4 LOXL2 LRP1 LRP2 LRP5 LRP6 LRRC32 LRRN3 LTA LTB LTBP1 LTBR LTF LTK LY6E LY86 LY9 LY96 LYN LYZ MAD2L2 MAF MAGEA1 MAGEA12 MAGEA4 MAGEB2 MAGEC1 MAGEC2 MAML2 MAP2K1 MAP2K2 MAP2K4 MAP2K6 MAP3K1 MAP3K12 MAP3K13 MAP3K14 MAP3K20 MAP3K5 MAP3K7 MAP3K8 MAP4K2 MAPK1 MAPK10 MAPK11 MAPK12 MAPK14 MAPK3 MAPK8 MAPK8IP1 MAPK8IP2 MAPK9 MAPKAPK2 MAPT MARCO MASP1 MASP2 MAVS MBL2 MBNL1 MBNL3 MCAM MCAT MCL1 MCM2 MCM4 MCM5 MCM7 MDC1 MDM2 MDM4 ME2 MECOM MED12 MEF2C MEFV MELK MEN1 MERTK MET MFGE8 MFNG MGMT MIB1 MICA MICB MIF MKI67 MLANA MLF1 MLH1 MLLT3 MLPH MME MMP1 MMP11 MMP3 MMP7 MMP9 MMRN2 MNAT1 MNX1 MPL MPO MPPED1 MR1 MRC1 MRE11 MRM2 MRPL19 MS4A1 MS4A2 MS4A4A MS4A6A MSH2 MSH6 MSR1 MSRB2 MST1R MTF1 MTF2 MTOR MUC1 MUC4 MUTYH MX1 MXI1 MYB MYBL2 MYC MYCN MYCT1 MYD88 NAALAD2 NASP NAT1 NBN NCAM1 NCF4 NCOR1 NCOR2 NCR1 NDC1 NDC80 NDUFA1 NDUFA11 NDUFA12 NDUFA13 NDUFA2 NDUFA3 NDUFA6 NDUFA7 NDUFB1 NDUFB10 NDUFB11 NDUFB4 NDUFB7 NDUFB8 NDUFS7 NDUFS8 NECTIN1 NECTIN2 NEFL NEIL1 NF1 NF2 NFAM1 NFATC1 NFATC2 NFATC3 NFATC4 NFE2L2 NFIL3 NFKB1 NFKB2 NFKBIA NFKBIE NFKBIZ NGF NGFR NID2 NKD1 NKG7 NKX2-1 NKX3-1 NLRC5 NLRP3 NOD1 NOD2 NODAL NOG NOS1 NOS2 NOS3 NOTCH1 NOTCH2 NOTCH3 NOX1 NPM1 NPM2 NR3C1 NR4A1 NR4A3 NRAS NRDE2 NRP1 NSD1 NSD2 NSD3 NT5E NTF3 NTHL1 NTRK1 NTRK2 NUF2 NUMBL NUP107 NUPR1 OAS1 OAS2 OAS3 OASL OAT OAZ1 OLFML2B OLR1 OPN3 ORC6 OSM OTC OTOA P2RY13 P4HA1 P4HA2 PAK3 PAK5 PALMD PARP12 PARP4 PARP9 PASD1 PAX3 PAX5 PAX8 PBK PBRM1 PBX1 PBX3 PC PCK1 PCK2 PCNA PDCD1 PDCD1LG2 PDGFA PDGFB PDGFC PDGFD PDGFRA PDGFRB PDK1 PDPN PDZK1IP1 PEBP1 PECAM1 PF4 PFKFB3 PFKM PGF PGM2 PGPEP1 PGR PHF6 PHGDH PIAS4 PIK3CA PIK3CB PIK3CD PIK3CG PIK3R1 PIK3R2 PIK3R3 PIK3R5 PIM1 PIN1 PITX2 PKM PKMYT1 PKP3 PLA1A PLA2G10 PLA2G1B PLA2G2A PLA2G3 PLA2G4A PLA2G4C PLA2G4E PLA2G4F PLA2G5 PLA2G6 PLAT PLAU PLAUR PLCB1 PLCB4 PLCE1 PLCG2 PLD1 PLK1 PLOD2 PMAIP1 PMCH PMEL PML PMS2 PNMA1 PNOC POLB POLD1 POLD4 POLE2 POLR1B POLR1G POLR2A POLR2D POLR2H POLR2J POU2AF1 POU2F2 POU5F1 PPARG PPARGC1A PPARGC1B PPBP PPL PPP2CB PPP2R1A PPP2R2B PPP2R2C PPP2R3A PPP3CA PPP3CB PPP3CC PPP3R1 PPP3R2 PRAME PRC1 PRDM1 PRDX5 PRF1 PRG2 PRKAA2 PRKACA PRKACB PRKACG PRKAR1B PRKAR2A PRKAR2B PRKCA PRKCB PRKCD PRKCE PRKCG PRKDC PRKX PRL PRLR PRM1 PRMT8 PROM1 PRR5 PRUNE1 PSAT1 PSEN1 PSEN2 PSMB10 PSMB2 PSMB5 PSMB7 PSMB8 PSMB9 PSMC4 PSMD7 PSPH PTCD2 PTCH1 PTCRA PTGDR2 PTGER4 PTGS2 PTPN11 PTPN5 PTPRC PTPRR PTTG1 PTTG2 PUM1 PURA PVR PVRIG PYCARD PYCR1 PYCR2 PYCR3 RAB7A RAC1 RAC2 RAC3 RAD21 RAD50 RAD51 RAD51C RAD52 RAF1 RAG1 RANBP2 RASAL1 RASGRF1 RASGRF2 RASGRP1 RASGRP2 RB1 RBL2 RBP4 RBX1 REL RELA RELB RELN REN REPS1 RET RFC3 RFC4 RGMB RHOA RHOB RICTOR RIGI RIMKLA RIMKLB RIN1 RIPK1 RIPK2 RIPK3 RNF43 RNLS ROBO4 ROCK1 ROPN1 ROR2 RORA RORC RPA3 RPL23 RPL7A RPLP0 RPS27A RPS6 RPS6KA5 RPS6KA6 RPS6KB1 RPTOR RRAD RRAS2 RRM2 RSAD2 RUNX1 RUNX1T1 RUNX3 RXRG RYBP S100A12 S100A7 S100A8 S100A9 S100B SAA1 SAMD9 SAMSN1 SBNO2 SDHA SELE SELENOK SELL SELP SELPLG SEMG1 SERINC1 SERINC2 SERINC3 SERINC5 SERPINA1 SERPINB2 SERPINB5 SERPING1 SERPINH1 SETBP1 SETD2 SF3A1 SF3B1 SFN SFRP1 SFRP2 SFRP4 SFXN1 SGK1 SGK2 SH2B2 SH2D1A SH2D1B SHC1 SHC2 SHC3 SHC4 SIGIRR SIGLEC1 SIGLEC5 SIGLEC8 SIN3A SIRPA SIRPB2 SIRT4 SIX1 SKP1 SKP2 SLAMF1 SLAMF6 SLAMF7 SLC11A1 SLC16A1 SLC16A2 SLC1A5 SLC25A1 SLC2A1 SLC39A6 SLC7A5 SMAD2 SMAD3 SMAD4 SMAD5 SMAD9 SMAP1 SMARCA4 SMARCB1 SMC1A SMC1B SMC3 SMO SMPD3 SNAI1 SNAI2 SNCA SOCS1 SOCS2 SOCS3 SOD1 SOD2 SOS1 SOS2 SOST SOX10 SOX11 SOX17 SOX2 SOX9 SP1 SPA17 SPACA3 SPANXB1 SPIB SPINK1 SPINK5 SPN SPO11 SPOP SPP1 SPRED1 SPRY1 SPRY2 SPRY4 SRD5A2 SREBF1 SRP54 SRR SRSF2 SSX1 ST6GAL1 STAG2 STAT1 STAT2 STAT3 STAT4 STAT5B STAT6 STC1 STING1 STK11 STK11IP STMN1 SUV39H2 SYCP1 SYK SYT17 TAB1 TACSTD2 TAF3 TAL1 TANK TAP1 TAP2 TAPBP TAPBPL TBC1D10B TBK1 TBL1XR1 TBP TBX21 TBXAS1 TCF3 TCF7 TCF7L1 TCL1A TCL1B TDO2 TECR TERT TET2 TFDP1 TFE3 TFEB TFRC TGFB1 TGFB2 TGFB3 TGFBR1 TGFBR2 THBD THBS1 THBS4 THEM4 THY1 TIAM1 TICAM1 TIE1 TIGIT TIRAP TLK2 TLR1 TLR10 TLR2 TLR3 TLR4 TLR5 TLR6 TLR7 TLR8 TLR9 TLX1 TMEFF2 TMEM140 TMEM163 TMEM45B TMPRSS2 TMUB2 TNC TNF TNFAIP3 TNFAIP6 TNFRSF10A TNFRSF10B TNFRSF10C TNFRSF10D TNFRSF11A TNFRSF11B TNFRSF12A TNFRSF13B TNFRSF13C TNFRSF14 TNFRSF17 TNFRSF18 TNFRSF1A TNFRSF1B TNFRSF25 TNFRSF4 TNFRSF8 TNFRSF9 TNFSF10 TNFSF11 TNFSF12 TNFSF13 TNFSF13B TNFSF14 TNFSF15 TNFSF18 TNFSF4 TNFSF8 TNFSF9 TNKS TNN TNR TOLLIP TOP2A TOX TP53 TP73 TPI1 TPM1 TPM4 TPO TPR TPTE TRAF1 TRAF2 TRAF3 TRAF6 TRAF7 TRAT1 TREM1 TREM2 TRIM21 TSC1 TSHR TSLP TSPAN7 TTK TTPA TTR TUBB TWF1 TWIST1 TWIST2 TXK TXN2 TXNIP TYK2 TYMP TYMS UBA7 UBB UBC UBE2C UBE2T ULBP2 UQCR10 UQCR11 UQCRQ USP9Y UTY VCAM1 VCAN VEGFA VEGFB VEGFC VEGFD VHL VSIR VTCN1 WDR76 WEE1 WIF1 WIPF1 WNT10A WNT10B WNT11 WNT16 WNT2 WNT2B WNT3 WNT3A WNT4 WNT5A WNT5B WNT6 WNT7A WNT7B WRN WT1 XCR1 XPA XRCC4 YTHDF2 ZAP70 ZBTB16 ZBTB20 ZBTB32 ZC3H12A ZEB1 ZEB2 ZIC2 ZNF205
